Paper: PMC12092839
Gene lists read by software from the paper's tables and supplementary files (Rummagene). Names were converted to human gene symbols, whatever the organism studied; row order is not kept.

Column: 41467_2025_59531_MOESM3_ESM.xlsx-IC50s-Target
Genes (16): SYK, ATR, ABL1, EZH2, ATM, AURKA, CDK6, MAPK8, BCL2, MAP2K7, HDAC9, MCL1, CREB1, ZHX2, HDAC3, BTK

Column: 41467_2025_59531_MOESM6_ESM.xlsx-Extended_Data_Table_4-gene_name
Genes (2048): RBBP5, CAP1, HNRNPLL, TBC1D8, MAP4K2, PLEKHA1, SMG7, SOCS1, RBMX, ATF5, CACYBP, ZNF664, TNF, DOK4, RASA3, FGD4, SLC3A2, TPX2, TSPAN14, PRKAR1A, NFATC4, UBE2D1, LRFN2, POP4, DHODH, SRSF1, STAT1, UBE2D3, RPH3AL, EMG1, WDR1, MTOR, ERF, PRR5L, RAG1, CLIC4, HNRNPD, FMNL1, CAMK2A, SERBP1, GNA12, ERBB2, MYL12A, ADAP1, INPPL1, HIC2, PSMD9, CCDC9, ITGAE, RPS19BP1, CD82, DUSP10, C16orf54, YARS1, MOB3C, SORBS2, PSPH, TGFBR1, MYL6, MAFA, GPX5, DEK, CDK2, IGSF9, TXLNB, AR, DCAF6, PPM1L, OAZ1, ACADL, TPBG, SGTA, OTULIN, SCN4A, FLOT1, RC3H1, PTGES3, DAPL1, P2RY2, CHAC1, NCOR2, ATXN7L3, GNL1, MRPL14, RHOC, CSRP1, RBM12B, UBIAD1, HVCN1, FAR1, E2F1, TFDP1, ACADVL, KCTD20, XPR1, CHTF8, SPR, CDKN3, NETO2, MMP15, EIF4H, ZNF710, POC1A, HP, BEST1, SNTA1, HMOX1, EDEM1, ARF4, PLEC, MAP1LC3B, CST3, TRIB1, ASAP2, BYSL, PXMP2, CREBBP, CHRAC1, ITSN2, ARHGEF7, CACNA1H, SIPA1, FARP2, STK24, RNF138, EIF4G1, BCCIP, DTX2, LRRC26, EFTUD2, ZNF511, CCT2, KLF3, SLC43A2, NLRP1, PRDM8, ARL5B, SQSTM1, CLEC11A, PSMB9, TMEM71, RAB5B, FKBPL, FTL, TFG, NOP9, PRPF8, RFC2, RYBP, TNFAIP8, CXCL16, STARD4, CLIC1, USP49, FBLN5, PPARGC1A, SLC25A25, PDIA4, ACAD10, STEAP1B, COA6, MT1E, CD74, ZBTB46, SLC2A5, CSF2RB, SSX2IP, MOB1A, FLT3, DYRK1A, EIF4G2, OSBPL5, FTH1, TOP2B, GPER1, NKG7, RAPGEF1, PLIN2, AGPAT3, GINS2, CBX5, ZNF704, COMMD8, MTF1, LYL1, HNRNPU, SIK3, TBL1XR1, SLC8A1, ACOT2, TTLL12, SH3PXD2A, PPP2R5C, NUP54, GLUL, SLC48A1, ACSS1, NHEJ1, RARA, SBF1, ACSM6, CD79A, S100A13, LRRC59, DDX39A, CRY1, SLC25A1, RGS2, NFIX, TPM1, ACSM3, MKNK2, MGAT5B, HEXIM1, CSRP2, ADCK5, MEX3C, HERPUD1, PPP1R14C, CDC25B, BCOR, CALR, LRRFIP2, ZNRF1, UBE2V1, MECR, PARD3, PIK3CA, FMNL3, TLE2, TLE4, PYCR1, MCEE, APBA1, CACNG6, TADA3, EBF3, TRIM28, KIF21B, CREG1, FUCA1, MTHFD2, ADCY5, KLF9, METTL13, KCTD5, SMIM15, NKD2, PCBP3, GDI2, ADAMTS17, PAFAH1B2, MAN1C1, PRKCE, PAX5, TBC1D7, MYB, IQCE, SYNE3, DAZAP2, ZNF496, SLC9B2, TAGLN2, TREX1, RBM14, URB2, RITA1, SH2D3C, KBTBD13, NTMT1, ARPP21, TAC1, MTCH1, INO80C, NAT16, CDC73, SAPCD2, UBE2L3, KCNG1, LBH, ARL4C, TRIM8, LY9, GRIK5, MICAL2, H3-3B, FOXN3, USP2, LDLRAP1, SAMHD1, NDC1, NRXN2, XPNPEP2, XBP1, PLEKHF2, RHBDF2, NFX1, ARMC6, ARL6IP5, CACNB1, SIRT6, RACGAP1, SNAI1, ELF1, ST3GAL4, PRKD2, GLRX5, SYNPO2, SQLE, MT1G, PTP4A3, CDKN1C, VASN, PDK3, ATXN7L1, SLC39A14, ISOC1, DHRS7B, ISG20L2, MVK, ADNP2, TET3, PRKCZ, SFMBT2, CSRNP1, ACSF2, LUZP1, JUND, GPR180, PCDH18, ITGB2, SMAD3, SHKBP1, GNA13, RFX2, CCNB1, CD247, ARIH2, CSNK1G2, MYADM, CERK, TMED10, MPP7, GTF2A2, PPP1R15A, RFC5, MCM2, PITPNC1, UQCC4, HMX2, KHSRP, RBL1, CELF2, PDK4, ANXA1, TMBIM1, SF3A2, FOXP4, DIP2C, ZMYND8, ST8SIA4, DUSP1, WEE1, ADIPOR2, GRAP, UGT8, CORO1C, GPT2, CTNNA1, CAP2, ATP10A, PCCB, ENC1, FAM53B, DRAXIN, ACTL6A, ATP23, LTBP3, VRK1, NAV1, DUSP22, LSM4, NOTCH1, SESN2, STX5, HSPH1, SLAIN1, EIF4EBP2, SMC1A, SERP1, SKIL, HAPSTR1, TFIP11, PMAIP1, TEF, PWWP2B, PDHA1, UGT3A2, NOG, SBK1, CDKN1B, RCBTB2, JUP, NKIRAS1, MID1IP1, NR4A1, SLC29A1, SUSD3, CKS2, SRSF2, PSD3, KIF11, HNRNPAB, MLXIP, DGKG, KIF24, CARHSP1, ST6GALNAC4, SMC2, ABCD1, CD151, TOR4A, DERL3, ENG, KLHL26, PCTP, ALDH9A1, MTCL1, SLC43A3, STIM2, ACOT12, ZC3H12C, UCK2, TUBG1, ETV3, ETV5, RGS16, PDP1, SPRY2, FKBP5, MYH9, PIM3, HMGB1, SNRNP200, WWC3, PCCA, RAN, SPTAN1, LSM14B, DNAJC15, IRAK1, ARHGDIA, SNX8, ATF3, YWHAZ, ZNF469, DYNLL2, LMNB1, EMILIN2, C21orf91, ANKS1B, DPM1, RAD21, PFKL, TAF1B, TBC1D10C, PTTG1IP, ZNF253, AUTS2, FOXN2, BMI1, CD72, TRPC4, HS3ST3B1, NUP93, KCNJ11, DNAJB6, BTG1, TXNDC17, GMFB, CMTM4, NCK2, KPNB1, GNA11, KBTBD11, PIK3C2B, MED22, YTHDF3, RAC2, CDC37, CCDC149, SH3GL1, INSIG1, PA2G4, MTA2, PSMD11, EIF1AX, GCSAM, DTYMK, UBL5, CDC25A, KLF6, ZBTB47, ACAD11, EPHB4, CD9, MSH2, SPATS2, A2M, HDAC7, NMT2, TNS1, SLC1A3, EPB41, OSBPL8, ITPKB, CDCA4, KLF13, FAM81A, SGK1, MAPK6, EMP3, IRS2, RNPS1, TRAM1, PLXNB2, KLK3, ZNF423, NHLRC4, SF1, BEGAIN, WFS1, C3orf52, EIF1, SLC7A11, SVIL, NFATC3, ACSL3, BCL2L1, C1QL1, TTC7A, TP53I11, IL7R, LY6E, DOK7, BAK1, GPX4, GPX3, XRCC5, C11orf24, MICALL1, BCL3, ACTN4, PPP1R3B, GLIS2, GPR132, E2F5, TFRC, ECE1, CORO1B, NGRN, PGM2, SREBF2, ALAS1, FSTL1, SMURF1, PEDS1, ATP1B1, TTYH3, PCK2, NID2, SEC11C, PSMD1, APOBEC3B, PEX16, LRIG1, TULP3, SNTB1, MLC1, GRAMD4, CDCA5, TTPA, EMP1, PTPRD, HSPA5, LMCD1, PPP1R13L, SEMA3A, FNIP2, YKT6, EMC10, AP1S2, EHD1, KIF18B, WDR91, PLK2, RALB, COL6A1, POU2AF1, SASH3, HMGA1, TMEM39B, CABLES2, PLEKHA5, TUBE1, DAB2IP, RHOA, KLF16, POLR3K, TCF20, SEMA7A, IDI1, STX10, FAM110B, HDAC5, PIM2, MARCKSL1, UBE2J1, PDXK, ARHGAP29, TLN1, NEXN, NOL3, RCOR2, MYO1C, WDR72, RGS14, KALRN, GNGT2, JUN, DENND6B, SMARCD2, SOCS2, CUEDC1, VAT1L, GALNT2, CCR7, TUBB4B, ANK1, GLRX, OTUD1, ZHX2, TRIP13, TMEM65, KIAA0040, SLC6A9, GMNN, LRR1, MRPL33, RAPGEF3, SEC31A, CISH, PLEKHO2, MAP4K1, PGCKA1, IFIT3, GPX2, ENAH, TMEM33, LAPTM5, ZNF688, ACADS, CSGALNACT1, C22orf15, PXN, GP9, WIPI1, APCDD1, ABHD12B, NUDC, PER2, MAZ, UTP18, CLTA, CAT, PHYH, GAPDH, GSS, IRF1, PDHB, SLAIN2, SH3BGRL3, MTMR12, WASF2, IL12RB2, MFHAS1, CDT1, CDKN2D, CLINT1, RUNX1, FBXO16, WDFY4, KDELR3, RTN4, PNO1, PPP1R16B, TRAF3IP3, FADS1, LILRB4, PUM2, GDF11, ATP6V1G1, ESRRA, TRABD, USP7, STX2, MSH6, PXK, GSE1, AWAT2, FGFR1, EFNA4, IGLL1, NPC2, TCERG1L, CLIP2, HIF1A, HLA-DOA, PDLIM2, DNAJB2, STK17B, NUMBL, MYT1, MAML2, ELFN2, EZR, SETD1B, TFAP4, SCARB2, SUB1, BSG, NEK7, ACOT7, RBKS, ACOT1, TM9SF3, RAB10, CMTM3, SPPL2B, TINF2, ABCA1, HSP90AA1, SFXN3, BMP2K, EXOC8, PKDCC, TYMS, ELAVL1, PARVG, OGG1, FSCN1, PIK3R5, NOTCH2, SLAMF1, PTH1R, ARHGEF1, EPN1, SPN, PTPN7, IL6ST, GLYR1, AKR1B1, VDAC3, BAG6, PHGDH, PTK2, P4HA2, RARB, CSF1R, C12orf57, PPIL1, NCOA5, PLD1, UBE2C, LMOD3, SPAG5, ZNF436, WRAP53, CD79B, MGME1, RGS3, GCH1, ACO2, HMGB2, HRK, INPP5A, CIB1, BTBD3, SETBP1, IPO5, ARL6IP1, SNRPD1, KPNA2, SLC1A5, EML1, PICK1, TUBA1B, SOD1, PCDH9, SOCS4, CD248, S1PR2, FGD2, FASN, TMEM243, PRKCG, TRPM8, TRANK1, HMOX2, CEP55, YDJC, FAM167A, TMCC3, DLG4, EIF3B, TIMP1, CCM2, BTG2, CBFA2T3, SERINC5, RPL36AL, RGS1, ANKRD44, AKAP12, HNRNPDL, C6orf47, CACNG4, RHOBTB2, ZDHHC14, PRR5, HLA-DMA, STMN3, RASGRP2, CRIP2, ILF3, HNRNPUL1, HBEGF, PRMT7, HES2, AZIN1, ABTB3, DNAJA1, TIMM13, HEATR1, HELZ2, SLC15A4, LBR, SP1, SYPL1, SCD, PARP1, E2F4, ODC1, GGH, ABCF2, RFX3, MRPS34, NOL4L, HADHA, CARS1, ARRDC4, TMC8, PTBP1, GUCD1, ABI3, FAM43A, TMPRSS9, PTPN6, EFR3A, RAP1A, GLRX2, S1PR4, SLC35E3, JMJD6, APBB1, HLA-DQA1, FAM222A, KLF7, DGCR8, P4HB, TCIRG1, PLCD3, PLP2, BLK, SNRK, HOMER2, RAB20, HSPA14, PHYHD1, UBQLN1, IL21R, IQSEC1, PTCH1, CLTC, APBB1IP, NFATC2, CANX, TRAF7, BUB1B, CDK2AP2, USP43, SLC44A2, PRMT2IP, CAND2, POLE3, R3HCC1, COX19, ERI1, SNX5, CXXC5, FCHO1, HSPA9, AP2A2, CST7, TACC2, ZCCHC7, GCLM, UTP20, MIDN, SLC75A1, SMURF2, PTPRE, P2RX1, IFNW1, DDX3X, GABRD, C3orf38, BZW1, RAP1B, TRIM44, MAD1L1, TUNAR, GDF15, PDZD7, ACOT11, P2RX5, GAA, PSMA6, UTRN, SLAMF6, B4GALT1, MPC1, MYLIP, ISG20, AHDC1, RAB1B, APLN, YWHAG, KLHDC4, OPALIN, MYL4, CDC27, SRRD, CHCHD10, DDIT3, TUBB, MDGA1, CEP128, TIMM8A, FAM171B, HOXA3, TBKBP1, RGS12, CLUH, NELL1, NRARP, DHX9, SEC24C, CCDC107, PLS3, CDC6, WIPF1, SMPD1, RLIM, CRKL, CRELD2, HSP90AB1, MAT2A, CREM, PDHA2, NFYC, FOXO6, PRL, TPD52L2, CDV3, ATP2A3, EPX, ZNF143, EIF1B, SIGLEC15, H3C13, TRIAP1, KPNA4, ZNF124, RASAL3, TOX2, LGR4, BTBD6, BACH1, MRPL4, CHRNA9, SOX11, TK1, CCT6A, CCNB2, DERL1, ACOX1, GID8, AUNIP, ABR, EXTL3, PSD4, PEBP1, DNTT, ZNFX1, TWF2, RUNX2, RENBP, LDLR, GPR183, POP7, CCT3, ROR1, RCSD1, XRCC6, HPS4, PGBD5, ERGIC1, TOB2, ARRB2, TTF1, DENND2A, SREBF1, F2RL3, THOP1, LPCAT3, MCM3, PPM1H, PIH1D1, GPX1, MAP1A, ARHGAP21, FYN, ITPK1, RABGAP1L, SEMA5A, UNC93B1, BID, ZNF318, ETV4, FAR2, ZNF257, SELPLG, NOTCH3, RAB35, GRK5, BCL9L, ABCB10, USP22, ICAM2, ALDOC, KITLG, FOXK2, PRPF6, SUMO3, AURKB, RFC3, HBS1L, NYNRIN, FASTKD5, PRDX4, KIF26A, DHX37, TMEM38A, TECR, SHOC2, RIMS3, TXN, ETS2, MDM2, HLA-E, MYO7B, PGAP6, CDC45, MAP1S, KHDRBS1, EIF4A3, NEURL1B, NAA15, RASSF3, KCNQ2, TRAF6, NR1D2, PPP2R2D, AIDA, DUSP23, KIF20B, BCAT1, ASPNAT, NXT2, FLRT1, GMPS, ANKRD33B, SMNDC1, CDCA3, RBM19, HNRNPL, DOT1L, PRDX6, DOCK10, HDIP1, PLCL2, SIAH2, CHML, NFYB, CNTNAP2, MT2A, OSBPL3, MAPK1IP1L, FOXO1, SCCPDH, DPP9, SLCO4A1, SBF2, VPS37C, HSPA1B, GNG5, FBXL16, KCNJ4, DKK1, CAMSAP1, CLMB, DAXX, ATP2B2, LRRFIP1, ATP13A2, PIP5K1B, SSBP3, ENO2, KRAS, KIF12, DDX6, TPM3, TFEB, BUB1, NPPA, LFNG, GBGT1, BRK1, HNRNPH1, TPD52, VWA1, XRN2, MCM5, VMP1, ADA, HLA-DRB1, MUC4, ZNF780A, ORMDL2, AGPAT2, IRS1, FARSA, ZNF33B, SETD7, RNF5, DRC8, TMCC2, SH3PXD2B, KLHL24, TLE1, N4BP2, LIMD2, RBPMS2, APOL3, KCNA2, TCF3, DHFR, DBI, PI4KA, IQGAP1, PSPC1, HEY2, CHEK1, XDH, ITPR2, NOL11, NEDD9, SPNS2, XPNPEP1, HUS1, MXRA7, GSTM2, MAP2K1, PPP1CA, UBR7, PSMC3, TOB1, RBBP7, NSUN5, TSNAX, TXLNA, SDC4, SERPINE1, RGMB, BMF, CBR1, SLC1A4, ACP1, HIP1, SATB1, ARHGEF2, KLK1, RASSF2, HLA-DRB5, VSTM4, SKP2, STEAP3, CHMP4B, ACSL4, PIK3AP1, PDIA6, USP46, UBE2D2, LRRC4, DPYD, ACOT13, SPAG6, DNTTIP2, PLEKHG2, NAB1, CBX6, ALDH16A1, FAM111B, KLF10, VIM, SPTBN1, CRMP1, U2AF2, PIM1, GNAZ, DNAJB11, AHNAK, B4GALT2, UNG, FAT1, DDX5, TSC22D1, TIMM21, GNB1, SPINT1, TIPARP, SCAF4, SLC12A7, SLC25A19, CFLAR, SF3B5, CBX2, COG8, NDRG1, THOC6, THEM4, PHF5A, MYBPH, BRCA2, NCKAP5, PDGFA, RNF122, CSNK1G1, HSP90B1, TANC1, KCNJ12, MEF2C, DEPDC7, TSC22D4, MPP1, AAAS, ZNF574, ZSWIM6, IKZF1, FPGS, C3AR1, DNMT1, SYNJ2, RCOR1, WNK2, FEN1, C4orf46, TLN2, DGUOK, FIRRM, SH3BP2, LIN54, SNRPA1, EIF6, WDR82, MIEF1, SH2B3, ARFGAP3, GRB10, ARL8B, GRIK3, VPS26B, AK2, KIFC1, SLBP, JOSD1, DCHS1, BAG3, RHOBTB3, ARHGEF40, MTRR, ARID3A, RBFOX2, DECR1, HNRNPF, ARHGEF18, RBMS1, KCMF1, PTGES2, IER5L, SLFN11, LRRC1, UNC5B, NELFB, PRDM2, POU2F2, CITED2, KIF22, SFPQ, CCDC102A, SPRED2, HK1, CHST2, TEX19, HNRNPH3, HIVEP3, QSOX2, FARP1, CIITA, VAV2, NCAPH, TGFBR3, USP39, NSMF, NLRP3, SKI, KAT7, HLA-DPB1, MAPK13, SFXN5, SRRT, HEG1, IFNLR1, PSAT1, ARAP2, PEX7, IL16, STON1, CCNDBP1, RPS6KL1, NUCLEOLIN, BRD1, PEX10, PPP1CB, EEPD1, DESI2, HECW2, VOPP1, NMI, ANGPTL7, ARRDC2, DCTPP1, POMP, GFOD1, CACHD1, TIMP2, NCAPD2, SWAP70, HNRNPR, MRPS12, GLIS3, TMEM52, LHFPL2, ORC1, EFEMP1, TOMM40, PKMYT1, GMFG, RBM12, SEMA6B, FAM3C, PTGES3L, TPT1, DVL2, UBE2I, PSME3, TCF4, TERF2, CYBA, HOXA6, ARPP19, GYPC, AGPS, PMM2, HYCC1, CD63, MDC1, BACH2, POLR2A, TRIB3, CTDSP1, METRNL, AMBP, VPREB3, GSN, RPN1, JAG2, NAMPT, PALM, VASP, DIDO1, RERE, RFTN1, TPI1, ZNRF3, RGS19, GTF2IRD1, SPATA24, SEC14L1, PPP1R18, NAV3, DYRK2, PROB1, PTGFRN, WWP2, IPO7, PER1, TINAGL1, ANTXR2, GNA15, MCM6, TLCD1, DOK2, PDHX, DNTTIP1, ZC3H12D, SLC7A5, VDR, TNFRSF14, PPFIA4, QKI, CPA6, PRR29, ANP32A, UBC, CTCF, HECTD1, C1orf174, NOC4L, FAM117A, PPP1R14A, ERG, TMX4, LIMS2, PTS, SYNCRIP, MAD2L2, PREX1, SGMS1, ZMIZ1, CARM1, MS4A4A, KLHDC3, HIPK3, ZWINT, PSMC4, PYROXD1, RALY, LSM14A, ADARB1, CBX4, PHC2, ORC6, BIRC5, ANGPTL2, PAPOLA, LONRF3, SP3, CCM2L, RORB, TUB, PSMD3, NDC80, SSBP4, RAI1, AMOT, PPP2R1B, GNB2, ELOVL5, FBXO32, JAM2, LRRC38, AIF1, RXRA, UBE2H, ABLIM1, MBP, PSMD13, ASAP1, DUSP4, KBTBD2, ARID1B, HNRNPA3, MAPRE1, HNRNPUL2, SHROOM3, SNN, MRPL48, MX2, SF3B4, FOS, TNFRSF8, ADRM1, MYRIP, USP5, GJC1, CBX8, FLCN, LNX2, CTBP2, BNIP3, KLHL2, UQCC2, SEC13, TLDC2, SLC38A1, FBXW8, LGI2, ADCY3, DPYSL2, MOB1B, LITAF, IL4I1, MEGF11, GNPAT, DIAPH1, PDE4B, ZNF681, PFKFB3, FAM110A, RPRML, NCS1, EXOC5, CASP7, CHST12, NT5DC3, ECI1, VPS37B, SLC2A1, MYBL2, MED31, DKC1, AKAP1, ZNF367, DMWD, PI16, MOB3A, FHOD1, ABCD3, PI4K2A, COMMD9, ARHGAP4, SZRD1, JDP2, BANF1, CYP1B1, BRMS1, ACAA2, PSMB8, MAST2, GNAI3, MYLK, TRIM2, EEF1D, RNF187, CDK1, UBE2T, KMO, HMCES, VDAC1, RTN4R, ETF1, COPB2, LYPD6B, JAK1, FOSL2, ATXN1, CBX1, OSCAR, SHANK1, TROAP, NT5E, MAP3K5, MAFF, BHLHA15, ZBTB40, NOLC1, BHLHE40, CP, P2RX7, PIEZO1, GBP2, EBF2, MPRIP, MSMO1, NRM, TNFAIP2, SLC2A3, CHST3, DTL, VLDLR, HAUS8, POLR2C, TRA2B, CLU, SDE2, TNPO2, GPCPD1, UCKL1, DUS3L, PDK1, RNF19B, CNN3, RAI14, RRAGD, TEAD4, DCHS2, IFNA21, CXCR4, CDC20, GALNT12, BCL7A, CHD7, PDE4DIP, ATP5MC1, GTSE1, CKLF, B3GNT5, SEC61B, NDRG4, HOXA5, NACC2, HYLS1, TNNI1, MBNL1, LYN, FOXI3, PHLDA1, COPS3, OXSM, METTL16, EFNA3, SNX22, MMAA, MKI67, ARPC4, ARF6, LRCH1, DDIT4, LGR6, SMARCB1, EBF1, ALDOA, HLA-DQB1, ZFP69B, ECHS1, THEMIS2, CTDSP2, ZIC2, OGDH, SLC7A9, TSPO, IRX2, AWAT1, HADH, IRF4, PTP4A2, EHBP1L1, LRRC4B, PLCH1, STARD10, MPP2, NADK, ARL5A, NEK2, PSMB10, TNFAIP3, RPS6KA4, KCNAB2, TMEM221, PEX3, NEK6, NDUFAB1, FADS2, TPST2, MYL12B, BUB3, PSME4, RNASEH2B, TRIM38, ELFN1, THRA, KIF2C, TXN2, SYK, KCNK10, ZBTB21, RARG, EWSR1, PSMD12, VCL, VEGFA, SMAD7, PRDX1, MRPS7, IL17RA, DDAH1, PRPF19, TSC22D3, TCP11L2, IER2, E2F7, CECR2, SURF4, TUBB6, ZBTB18, DNAJB1, CEBPG, RBBP4, CCDC117, GPR176, PRDX3, BCR, PMEPA1, RAD51, SOX13, EPHA3, PCNA, CACUL1, EIF4E2, BEND3, SDF2L1, ITPR3, RNF144A, NINJ1, ARID5B, CAPRIN1, ANKRD9, ST8SIA5, NRAS, ABLIM2, PLEKHH3, CACFD1, ICAM1, ARID5A, BIN2, GINS3, SRP9, CD22, AURKAIP1, ENOPH1, PDE4A, EZH2, ACOT9, YWHAQ, S100A4, PSMA7, SNRPD3, ENDOD1, SYVN1, TGFB1, ITGB7, MRTO4, NFIB, ACADM, SIPA1L2, TMC6, MORF4L1, LRRC49, SHMT2, LMTK3, USP16, MFSD2A, EPAS1, SMOX, SOX4, IGFBP2, IRF8, SPTY2D1, ITGA11, ZBTB37, DMBT1, SF3A1, EVI2B, GSR, GJA3, KCNK12, EEF1A2, ANXA2, ANXA11, RANBP9, SLC39A10, SKAP1, NRF1, MDH1, NCAPG, DES, MAGI1, KANK2, ELF4, ZFP36L1, SBNO2, AP1G1, IER3, ZBTB9, NFIC, GRK6, AIFM2, TENM4, PLEKHA2, EED, FAM107B, MRPL12, CABLES1, TNPO1, CCND3, ISYNA1, TUBA1C, POLRMT, ANO6, COL1A1, DUSP7, DAZAP1, RAB11A, PHF11, STK35, RASL12, KAZN, AGO2, WHAMM, MCMBP, RMND5B, PCBP1, ITM2C, TMEM18, AMPD2, ZFAND3, CENPL, TNFRSF21, POLR2B, BBC3, MOGAT3, ZBTB7B, SAFB, ATP8B2, AFAP1L1, DNM2, SNRPC, TRERF1, SOD3, TNS3, DNAJC5, PPP1R15B, N4BP3, NUP160, BLNK, NLRC5, HADHB, SPRY4, CD320, NTHL1, PRDX2, FAM89B, CXXC1, DENND3, FBL, TMEM184B, ONECUT1, MT1X, SLC2A4RG, C1GALT1, NHERF1, HRH2, NACC1, PPP5C, AARS1, SPA17, PEX1, OGFOD3, IGLL5, FAM111A, KCNJ2, MEF2D, VEZF1, SEH1L, IFRD1, CLN6, SSR3, KANK1, RAE1, CA11, NUP62, MRPL41, ILF2, TP53, TXNRD2, CCSAP, VPS25, CA13, ATF4, KIAA1614, ACBD7, GREP1, THEM6, PDGFRB, UBALD2, POU6F1, QRICH1, ERH, SS18, ARL4D, DENND1C, ZNF608, PSMC5, CIC, ARF1, TRAK2, NAB2, JAZF1, TNFRSF1A, CCDC74A, MCAT, SARDH, HPX, ASPH, LAT2, CHCHD3, TXNRD1, HLA-DPA1, NUDT14, LZTS1, RNF24, PTPRN2, ADD1, PLIN3, RNF38, FRMD4B, HSPB1, HSF1, CCDC81, E2F2, TIAM1, PLEKHG4B, FH, ZNF718, IL24, RAVER1, UBAP2L, SUPT4H1, NT5C2, NASP, CPNE2, MT1F, CPNE5, PDRG1, VPS16, PLEKHJ1, ATP2B1, LRRC14B, SH3RF3, SPTA1, ARRDC3, GNB4, HLA-F, PUF60, PDE4D, ITPRIPL1, CCDC85C, HHIP, SNRPG, GAB1, CRYBG3, FGF9, ELK3, DDN, MTSS1, ST3GAL1, VWC2, CHD3, MN1, CAPN1, SYNPO, SEMA4B, YWHAE, ACBD3, CTTN, PIP5K1C, NANP, WARS1, CHLSN, THEM5, UBASH3B, TEC, MED15, AFF1, IRF2BPL, AEBP1, HIVEP2, SLFN13, ZBED4, NFATC1, PNPLA7, LGALS1, CDH24, UGDH, HCN2, SWSAP1, CAMTA1, RBM38, ATAD3A, ATG101, HSD17B14, RAB11FIP4, AGAP1, EXO1, ALYREF, LAMP5, MAPK1, VDAC2, NCAPH2, MSL2, RPA1, MRPL27, PTPRJ, GRM4, MAP3K1, UGP2
